Paper: PMC6416900
Source: Rummagene, which extracts columns of genes from supplementary tables. Genes are given as human symbols even where the study used another organism, and not in the table's order.

Column: 13075_2019_Article_1855.nxml--Antigen
Caption: Tendon samples were immersed in **1**  List of primary antibodies used. Antibody for mPGES1, in-house [54]IP receptorPGISCD68CD31CD34COX-2mPGES-1COX-1PDPNNMDAR-1TLR4IL-1R
Genes (8): CD34 CD68 PDPN PECAM1 PTGES PTGIS PTGS2 TLR4
